Source: Rummagene, which extracts columns of genes from supplementary tables. Genes are given as human symbols even where the study used another organism, and not in the table's order.

Genes (1967): A1CF, AATF, ABCA4, ABCB1, ABCB4, ABCC12, ABCC2, ABCC4, ABCC9, ABCD1, ABCG2, ABI1, ABI2, ABL1, ABL2, ABRAXAS1, ABRAXAS2, ACBD6, ACD, ACKR3, ACLY, ACO1, ACSL3, ACSL6, ACTB, ACTG1, ACTN4, ACVR1, ACVR1B, ACVR2A, ACVR2B, ADAM10, ADAM17, ADAMTS20, ADGRA2, ADGRB3, ADGRL3, ADNP, AFDN, AFF1, AFF3, AFF4, AGO2, AGPAT5, AGTRAP, AHRR, AIP, AJUBA, AKAP9, AKT1, AKT1S1, AKT2, AKT3, ALB, ALDH1B1, ALDH2, ALK, ALKBH2, ALKBH3, ALKBH6, ALMS1, ALOX12B, ALPK2, AMER1, AMT, ANK1, ANKRD11, ANKRD26, ANTXR2, APC, APCDD1, APEX1, APEX2, APH1A, APH1B, APOB, APOBEC3B, APOL2, AR, ARAF, ARFIP1, ARFRP1, ARHGAP26, ARHGAP35, ARHGAP5, ARHGEF10, ARHGEF10L, ARHGEF12, ARHGEF28, ARID1A, ARID1B, ARID2, ARID3A, ARID3B, ARID3C, ARID4A, ARID4B, ARID5A, ARID5B, ARL11, ARNT, ARRDC1, ASCC1, ASIC2, ASPM, ASPSCR1, ASXL1, ASXL2, ASXL3, ATF1, ATF7IP, ATG4C, ATIC, ATM, ATP1A1, ATP1B1, ATP2A2, ATP2A3, ATP2B3, ATP4A, ATP5F1B, ATP6AP1, ATP6V1B2, ATP8B2, ATR, ATRIP, ATRX, ATXN2, ATXN3, AURKA, AURKB, AURKC, AXIN1, AXIN2, AXL, AZGP1, B2M, B4GALT3, BABAM1, BABAM2, BACH1, BACH2, BAIAP2L1, BAK1, BAP1, BARD1, BAX, BAZ1A, BBC3, BBS9, BCL10, BCL11A, BCL11B, BCL2, BCL2L1, BCL2L11, BCL2L12, BCL2L2, BCL3, BCL6, BCL7A, BCL9, BCL9L, BCLAF1, BCOR, BCORL1, BCR, BIRC2, BIRC3, BIRC5, BIRC6, BLM, BLNK, BMP4, BMP5, BMPR1A, BRAF, BRCA1, BRCA2, BRD3, BRD4, BRD7, BRF1, BRIP1, BRWD3, BTBD18, BTG1, BTG2, BTK, BUB1, BUB1B, BUB3, C14orf93, CABIN1, CACNA1A, CACNA1D, CACNA1H, CALR, CAMTA1, CANT1, CAP2, CARD11, CARM1, CARS1, CASP10, CASP3, CASP8, CASP8AP2, CASP9, CASR, CBFA2T3, CBFB, CBL, CBLB, CBLC, CBS, CCDC6, CCN6, CCNB1IP1, CCNB3, CCNC, CCND1, CCND2, CCND3, CCNE1, CCNQ, CCR4, CCR7, CD1D, CD209, CD22, CD274, CD276, CD28, CD58, CD70, CD74, CD79A, CD79B, CDC25A, CDC27, CDC42, CDC73, CDH1, CDH10, CDH11, CDH12, CDH17, CDH18, CDH2, CDH20, CDH23, CDH5, CDK12, CDK2, CDK4, CDK6, CDK8, CDKN1A, CDKN1B, CDKN1C, CDKN2A, CDKN2B, CDKN2C, CDKN2D, CDX1, CDX2, CEBPA, CENPA, CENPL, CEP164, CEP170B, CEP43, CEP76, CEP89, CERS2, CFTR, CHCHD7, CHD1L, CHD2, CHD3, CHD4, CHD8, CHEK1, CHEK2, CHIC2, CHN1, CHST11, CHUK, CIC, CIITA, CILK1, CIP2A, CIRSR, CKS1B, CLCN6, CLIP1, CLP1, CLTC, CLTCL1, CMPK1, CMTR2, CNBD1, CNBP, CNKSR1, CNOT3, CNOT9, CNTN1, CNTN6, CNTNAP2, CNTRL, CNTROB, COL1A1, COL1A2, COL22A1, COL2A1, COL3A1, COL5A1, COL7A1, COMT, COP1, COQ6, COX6C, CPA1, CPB1, CPEB3, CRACD, CRB1, CRB2, CRB3, CRBN, CREB1, CREB3L1, CREB3L2, CREB3L3, CREBBP, CRKL, CRLF2, CRNKL1, CRTC1, CRTC3, CSDE1, CSF1R, CSF3R, CSMD3, CSNK1A1, CSNK1D, CSNK1E, CT45A2, CTBP1, CTBP2, CTCF, CTHRC1, CTLA4, CTNNA1, CTNNA2, CTNNA3, CTNNB1, CTNND1, CTNND2, CTR9, CTRC, CUL1, CUL3, CUL4A, CUL4B, CUL5, CUTA, CUX1, CXCR4, CYBA, CYBB, CYLD, CYP17A1, CYP1A2, CYP1B1, CYP2C19, CYP2C8, CYP2C9, CYP2D6, CYP39A1, CYP3A4, CYP3A43, CYP3A5, CYSLTR2, DAB2IP, DACH1, DAXX, DAZAP1, DAZL, DCAF12L2, DCAF6, DCC, DCHS1, DCHS2, DCLRE1C, DCTN1, DCUN1D1, DDB2, DDIT3, DDR1, DDR2, DDX10, DDX11, DDX3X, DDX41, DDX5, DDX6, DEK, DEPDC5, DEPTOR, DGCR8, DHX15, DHX9, DIAPH1, DIAPH2, DICER1, DIDO1, DIP2B, DIS3, DIS3L2, DKC1, DKK1, DKK2, DKK3, DKK4, DLC1, DLK1, DLL1, DLL3, DLL4, DMD, DNAAF1, DNAAF11, DNAJB1, DND1, DNER, DNM2, DNMT1, DNMT3A, DNMT3B, DOCK8, DOT1L, DPYD, DROSHA, DST, DTX1, DTX2, DTX3, DTX3L, DTX4, DUSP10, DUSP22, DUSP4, DUX4, DVL1, DVL2, DVL3, E2F1, E2F3, EBF1, ECSCR, ECT2L, EED, EEF1A1, EEF2, EGFL7, EGFR, EGLN1, EGLN2, EGR1, EGR3, EHF, EIF1AX, EIF2AK4, EIF2S2, EIF3A, EIF3E, EIF3H, EIF3K, EIF4A2, EIF4E, EIF4EBP1, ELAC2, ELANE, ELF3, ELF4, ELK4, ELL, ELN, ELOC, EME1, EME2, EML4, EMSY, ENG, ENO1, EP300, EP400, EPAS1, EPC1, EPCAM, EPHA2, EPHA3, EPHA5, EPHA7, EPHB1, EPHB2, EPHB4, EPHB6, EPOR, EPPK1, EPS15, ERBB2, ERBB3, ERBB4, ERC1, ERCC1, ERCC2, ERCC3, ERCC4, ERCC5, ERCC6, ERF, ERG, ERO1A, ERRFI1, ESCO2, ESR1, ESR2, ESRP1, ETAA1, ETNK1, ETS1, ETV1, ETV4, ETV5, ETV6, EWSR1, EXO1, EXT1, EXT2, EZH1, EZH2, EZHIP, EZR, FAH, FAM131B, FAM135B, FAM47C, FAN1, FANCA, FANCB, FANCC, FANCD2, FANCE, FANCF, FANCG, FANCI, FANCL, FANCM, FAP, FAS, FAT1, FAT2, FAT3, FAT4, FBLN2, FBXL18, FBXO11, FBXO38, FBXW7, FCGR1A, FCGR2A, FCGR2B, FCGR3A, FCHSD1, FCRL4, FEN1, FERMT2, FES, FEV, FGF1, FGF10, FGF11, FGF12, FGF13, FGF14, FGF16, FGF17, FGF18, FGF19, FGF2, FGF20, FGF21, FGF22, FGF23, FGF3, FGF4, FGF5, FGF6, FGF7, FGF8, FGF9, FGFBP1, FGFR1, FGFR2, FGFR3, FGFR4, FGR, FH, FHDC1, FHIP1A, FHIT, FHL1, FIP1L1, FKBP9, FLCN, FLI1, FLNA, FLT1, FLT3, FLT4, FMN2, FN1, FNBP1, FNIP1, FNTA, FNTB, FOXA1, FOXA2, FOXE1, FOXL2, FOXO1, FOXO3, FOXO4, FOXP1, FOXP4, FOXQ1, FOXR1, FPR1, FRAT1, FRAT2, FRG1, FRG2, FRS2, FRYL, FSTL3, FUBP1, FURIN, FUS, FYN, FZD1, FZD10, FZD2, FZD3, FZD4, FZD5, FZD6, FZD7, FZD8, FZD9, FZR1, G6PC3, G6PD, GAB2, GABBR2, GABRA6, GALNT12, GALNT14, GALNT3, GAPDH, GAR1, GAS7, GATA1, GATA2, GATA3, GATA4, GATA6, GATM, GCGR, GCM2, GDNF, GEMIN2, GEN1, GID4, GJB2, GLI1, GLI2, GLI3, GMDS, GMPS, GNA11, GNA12, GNA13, GNAI1, GNAI2, GNAQ, GNAS, GNB1, GOLGA5, GOPC, GPBP1L1, GPC3, GPC5, GPHN, GPR101, GPS2, GRB2, GREM1, GRIN2A, GRIN2D, GRM3, GRM8, GSK3B, GSTP1, GTF2I, GUCY1A2, GUSB, H1-2, H1-3, H1-4, H1-5, H2AC11, H2AC16, H2AC17, H2AC6, H2BC11, H2BC12, H2BC17, H2BC5, H3-3A, H3-3B, H3-4, H3-5, H3C1, H3C10, H3C11, H3C12, H3C13, H3C14, H3C15, H3C2, H3C3, H3C4, H3C6, H3C7, H3C8, H4C5, H4C9, HACL1, HAS2, HAUS3, HAVCR2, HAX1, HCAR1, HDAC1, HDAC2, HDAC4, HDAC7, HERC2, HERPUD1, HES1, HES2, HES3, HES4, HES5, HEY1, HEY2, HEYL, HFE, HGF, HIF1A, HIP1, HIPK2, HLA-A, HLA-B, HLA-C, HLA-DPB1, HLA-DQB1, HLA-DRB1, HLA-G, HLF, HMCN1, HMGA1, HMGA2, HNF1A, HNF1B, HNRNPA2B1, HNRNPK, HOOK3, HOXA11, HOXA13, HOXA9, HOXB13, HOXC11, HOXC13, HOXD11, HOXD13, HPRT1, HRAS, HSD3B1, HSP90AA1, HSP90AB1, HSPG2, HUWE1, ICMT, ICOSLG, ID3, IDH1, IDH2, IFITM1, IFITM3, IFNGR1, IGF1, IGF1R, IGF2, IGF2BP2, IGF2R, IGH, IGK, IGL, IKBKB, IKBKE, IKZF1, IKZF3, IL10, IL10RA, IL10RB, IL2, IL21R, IL2RA, IL3, IL6R, IL6ST, IL7R, ING1, ING4, INHA, INHBA, INPP4A, INPP4B, INPPL1, INSR, INSRR, INTS4, IPO7, IRF1, IRF2, IRF2BP2, IRF4, IRF6, IRF8, IRS1, IRS2, IRS4, ISX, ITCH, ITGA10, ITGA9, ITGAV, ITGB2, ITGB3, ITK, ITPA, ITPR2, JAG1, JAG2, JAK1, JAK2, JAK3, JARID2, JAZF1, JMJD1C, JPT1, JUN, KANSL1, KARS1, KAT2B, KAT6A, KAT6B, KAT7, KBTBD4, KCNJ11, KCNJ5, KDM5A, KDM5C, KDM6A, KDM6B, KDR, KDSR, KEAP1, KEL, KIAA1549, KIF1A, KIF1B, KIF5B, KIT, KL, KLB, KLC1, KLF2, KLF4, KLF5, KLF6, KLHL5, KLHL6, KLK2, KMT2A, KMT2B, KMT2C, KMT2D, KMT5A, KNL1, KNSTRN, KRAS, KRT222, KSR1, KSR2, KTN1, LAMA5, LAMP1, LARP4B, LASP1, LATS1, LATS2, LCK, LCP1, LEF1, LEMD2, LEPROTL1, LFNG, LGR4, LGR5, LHCGR, LHFPL6, LIFR, LIG1, LIG4, LIMD1, LLGL1, LLGL2, LMNA, LMO1, LMO2, LPP, LRIG3, LRP1B, LRP2, LRP5, LRP6, LRRK2, LSM14A, LTB, LTF, LTK, LYL1, LYN, LZTR1, LZTS1, MACC1, MACF1, MAD1L1, MAD2L2, MAF, MAFA, MAFB, MAGEA1, MAGI1, MAGI2, MAGOH, MALT1, MAML1, MAML2, MAML3, MAN1B1, MAP2K1, MAP2K2, MAP2K4, MAP2K5, MAP3K1, MAP3K13, MAP3K14, MAP3K15, MAP3K4, MAP3K7, MAP4, MAP4K1, MAP4K3, MAPK1, MAPK3, MAPK8, MAPK8IP1, MAPKAP1, MAPRE1, MARK1, MARK4, MAST1, MAST2, MATN4, MAX, MB21D2, MBD1, MBOAT2, MBTD1, MC1R, MCC, MCL1, MCM9, MCPH1, MDC1, MDH2, MDM2, MDM4, MEAF6, MECOM, MED12, MED23, MEF2A, MEF2B, MELK, MEN1, MERTK, MET, MFAP2, MFAP5, MFN2, MFNG, MGA, MGAM, MGMT, MIA2, MINPP1, MITF, MKNK1, MKRN1, MLF1, MLH1, MLH3, MLLT1, MLLT10, MLLT11, MLLT3, MLLT6, MLST8, MLX, MLXIP, MLXIPL, MMP2, MN1, MNDA, MNT, MNX1, MOB1A, MOB1B, MOB3B, MORC4, MPEG1, MPL, MPZ, MRAS, MRE11, MRTFA, MRTFB, MS4A1, MSH2, MSH3, MSH4, MSH5, MSH6, MSI1, MSI2, MSMB, MSN, MSR1, MST1, MST1R, MTAP, MTCP1, MTHFR, MTMR2, MTO1, MTOR, MTR, MTRR, MTUS2, MUC1, MUC16, MUC4, MUC6, MUS81, MUSK, MUTYH, MXD1, MXD3, MXD4, MXI1, MXRA5, MYB, MYC, MYCL, MYCN, MYD88, MYH11, MYH9, MYLK, MYNN, MYO1F, MYO5A, MYOD1, N4BP2, NAB2, NACA, NACC2, NAV3, NBEA, NBN, NBPF1, NCF1, NCF2, NCF4, NCKIPSD, NCOA1, NCOA2, NCOA3, NCOA4, NCOR1, NCOR2, NCSTN, NDP, NDRG1, NDRG4, NDUFA13, NEGR1, NEIL1, NEK1, NEK11, NF1, NF2, NFATC1, NFATC2, NFE2, NFE2L2, NFIA, NFIB, NFIX, NFKB1, NFKB2, NFKBIA, NFKBIE, NHEJ1, NHP2, NIBAN2, NIN, NIPBL, NKX2-1, NKX3-1, NLRP1, NNT, NOD2, NONO, NOP10, NOTCH1, NOTCH2, NOTCH3, NOTCH4, NPAT, NPM1, NPRL2, NPRL3, NQO1, NQO2, NR2E3, NR4A3, NRARP, NRAS, NRG1, NRP2, NSD1, NSD2, NSD3, NT5C2, NTHL1, NTN1, NTN4, NTRK1, NTRK2, NTRK3, NUF2, NUMA1, NUMB, NUMBL, NUP107, NUP133, NUP214, NUP93, NUP98, NUTM1, NUTM2A, NUTM2B, OBSCN, ODAM, OGG1, OLIG2, OMD, OPCML, OTUD7A, OTX2, P2RY8, PABPC1, PACS1, PAFAH1B2, PAK1, PAK3, PAK5, PALB2, PALLD, PARP1, PARP2, PARP3, PARP4, PASK, PATZ1, PAX3, PAX5, PAX7, PAX8, PBK, PBRM1, PBX1, PCBP1, PCDH10, PCM1, PCNA, PCSK7, PDAP1, PDCD1, PDCD1LG2, PDCD2L, PDE11A, PDE4DIP, PDE8B, PDGFB, PDGFRA, PDGFRB, PDGFRL, PDK1, PDPK1, PDS5A, PDS5B, PDSS2, PDYN, PEA15, PEBP1, PER1, PGAP3, PGBD5, PGR, PHF1, PHF6, PHOX2B, PICALM, PIERCE2, PIF1, PIGA, PIK3C2B, PIK3C2G, PIK3C3, PIK3CA, PIK3CB, PIK3CD, PIK3CG, PIK3R1, PIK3R2, PIK3R3, PIK3R5, PIM1, PIN1, PINK1, PKD1, PKD1L1, PKHD1, PKM, PKN1, PLA2G2A, PLA2R1, PLAG1, PLCB4, PLCG1, PLCG2, PLEKHG5, PLK2, PLXNB1, PLXNB2, PLXND1, PMAIP1, PMEL, PML, PMS1, PMS2, PNKP, PNRC1, POLB, POLD1, POLD3, POLE, POLE2, POLE3, POLE4, POLG, POLH, POLK, POLL, POLM, POLN, POLQ, POLRMT, PORCN, POT1, POU2AF1, POU2AF3, POU2F2, POU5F1, POU6F2, PPARG, PPFIBP1, PPIA, PPM1D, PPP1CA, PPP2R1A, PPP2R1B, PPP2R2A, PPP3CA, PPP4R2, PPP6C, PRCC, PRDM1, PRDM14, PRDM16, PRDM2, PRDM9, PREX2, PRF1, PRKACA, PRKACB, PRKAR1A, PRKAR2A, PRKCA, PRKCB, PRKCE, PRKCI, PRKD1, PRKDC, PRKN, PRLR, PRPF40B, PRRX1, PRSS1, PRSS8, PSEN1, PSEN2, PSENEN, PSIP1, PSMC3IP, PTBP3, PTCH1, PTCH2, PTEN, PTGFRN, PTGS2, PTH, PTK2B, PTK6, PTMA, PTP4A1, PTPDC1, PTPN1, PTPN11, PTPN12, PTPN13, PTPN14, PTPN2, PTPN6, PTPRB, PTPRC, PTPRD, PTPRF, PTPRJ, PTPRK, PTPRO, PTPRS, PTPRT, PTPRU, PWWP2A, QKI, RAB27A, RAB35, RAB40A, RABEP1, RAC1, RAC2, RAD1, RAD17, RAD18, RAD21, RAD50, RAD51, RAD51B, RAD51C, RAD51D, RAD52, RAD54B, RAD54L, RAF1, RAG1, RAG2, RALGDS, RALY, RANBP17, RANBP2, RAP1GDS1, RAPGEF1, RAPGEF2, RARA, RASA1, RASA2, RASA3, RASAL1, RASAL2, RASAL3, RASGRF1, RASGRF2, RASGRP1, RASGRP2, RASGRP3, RASGRP4, RB1, RBBP6, RBBP8, RBL1, RBL2, RBM10, RBM14, RBM15, RBM8A, RBMS1, RBMX, RBPJ, RBPJL, RBX1, RCE1, RECQL, RECQL4, REL, RELA, RELN, REST, RET, REV1, REV3L, RFC1, RFC2, RFC3, RFC4, RFC5, RFNG, RFWD3, RGPD3, RGS22, RGS7, RHBDF2, RHEB, RHNO1, RHOA, RHOB, RHOH, RHPN2, RICTOR, RIT1, RMI2, RNASEL, RNF111, RNF130, RNF2, RNF213, RNF216, RNF43, RNF6, RNMT, ROBO1, ROBO2, ROS1, RPA1, RPA2, RPA3, RPA4, RPL10, RPL11, RPL13A, RPL22, RPL35A, RPL5, RPLP0, RPN1, RPS14, RPS15, RPS17, RPS19, RPS2, RPS20, RPS24, RPS6, RPS6KA2, RPS6KA3, RPS6KA4, RPS6KB1, RPS6KB2, RPS7, RPTOR, RRAGC, RRAS, RRAS2, RRM1, RRP15, RRP8, RSPO1, RSPO2, RSPO3, RTEL1, RUNDC1, RUNX1, RUNX1T1, RUNX3, RXRA, RYBP, S100A7, S1PR3, SALL4, SAMD9, SAMHD1, SAP30, SARNP, SASH1, SAV1, SBDS, SCAF4, SCG5, SCN9A, SCRIB, SDC4, SDHA, SDHAF2, SDHB, SDHC, SDHD, SEC16A, SEC23B, SEC31A, SEMA4A, SEPTIN5, SEPTIN6, SEPTIN8, SEPTIN9, SERPINA1, SERPINB13, SESN1, SESN2, SESN3, SET, SETBP1, SETD1A, SETD1B, SETD2, SETD3, SETD4, SETD5, SETD6, SETD7, SETDB1, SETDB2, SF1, SF3B1, SFPQ, SFRP1, SFRP2, SFRP4, SFRP5, SFXN4, SGK1, SH2B3, SH2D1A, SH3GL1, SHC1, SHC2, SHC3, SHC4, SHH, SHOC2, SHPRH, SHQ1, SHROOM2, SHTN1, SIN3A, SIRPA, SIRT4, SIX1, SIX2, SKI, SKP1, SKP2, SLBP, SLC12A1, SLC19A1, SLC22A1, SLC22A2, SLC25A11, SLC26A6, SLC29A3, SLC34A2, SLC45A3, SLC67A1, SLCO1B3, SLFN11, SLIT2, SLX1A, SLX4, SMAD2, SMAD3, SMAD4, SMAD7, SMARCA1, SMARCA4, SMARCA5, SMARCB1, SMARCD1, SMARCE1, SMC1A, SMC3, SMG1, SMO, SMUG1, SMYD3, SNCAIP, SND1, SNRPD3, SNW1, SNX25, SNX29, SOCS1, SOD2, SORBS2, SOS1, SOS2, SOST, SOX10, SOX11, SOX17, SOX2, SOX21, SOX9, SP140, SP3, SPECC1, SPEN, SPI1, SPINK1, SPOP, SPP1, SPRED1, SPRED2, SPRED3, SPRTN, SPRY4, SPTA1, SPTAN1, SQSTM1, SRC, SRF, SRGAP1, SRGAP3, SRRM2, SRSF2, SRSF3, SRY, SS18, SS18L1, SSBP2, SSH2, SSX1, SSX2, SSX4, STAG1, STAG2, STAT1, STAT3, STAT4, STAT5A, STAT5B, STAT6, STIL, STIM1, STK11, STK3, STK36, STK38, STK4, STK40, STRN, STX11, STX2, STXBP2, SUCLA2, SUFU, SULT1A1, SUSD1, SUZ12, SYCP1, SYK, SYNE1, SZRD1, TACC1, TACC3, TADA2A, TAF1, TAF15, TAF1L, TAL1, TAL2, TAOK1, TAOK2, TAOK3, TAP1, TAP2, TBC1D12, TBCEL, TBL1XR1, TBX22, TBX3, TBXT, TCEA1, TCF12, TCF3, TCF4, TCF7, TCF7L1, TCF7L2, TCL1A, TCL1B, TDG, TDP1, TEAD1, TEAD2, TEAD3, TEAD4, TEC, TECTA, TEK, TELO2, TENT4B, TENT5C, TENT5D, TERF2IP, TERT, TET1, TET2, TET3, TFE3, TFEB, TFG, TFPT, TFRC, TG, TGFBR1, TGFBR2, TGIF1, TGM7, THADA, THBS1, THBS2, THRAP3, TIMM17A, TIMM44, TIMP3, TINF2, TIPARP, TLE1, TLE2, TLE3, TLE4, TLK2, TLR4, TLX1, TLX3, TMCC1, TMEM127, TMPRSS2, TMSB4X, TNC, TNF, TNFAIP3, TNFRSF10B, TNFRSF11A, TNFRSF13B, TNFRSF14, TNFRSF17, TNFRSF4, TNFRSF8, TNFSF8, TNK2, TONSL, TOP1, TOP2A, TOP3A, TOPBP1, TP53, TP53BP1, TP63, TP73, TPM3, TPM4, TPMT, TPR, TPX2, TRAF2, TRAF3, TRAF5, TRAF7, TRD, TREX1, TRG, TRIM24, TRIM27, TRIM28, TRIM33, TRIP11, TRIP13, TRPV6, TRRAP, TSC1, TSC2, TSHR, TSHZ2, TSHZ3, TTK, TTL, TXNIP, TYK2, TYMS, TYR, TYRO3, U2AF1, U2AF2, UBA3, UBC, UBE2L3, UBE2T, UBR5, UGT1A1, UMPS, UNC13D, UNC5C, UNCX, UNG, UPF1, UROD, USH1G, USP22, USP44, USP6, USP8, USP9X, VANGL2, VAV1, VAV2, VCL, VEGFA, VEZF1, VGLL4, VHL, VKORC1, VTCN1, VTI1A, WAC, WAS, WASF3, WDCP, WDFY2, WDR48, WHR1, WIF1, WNK1, WNK2, WNT1, WNT10A, WNT10B, WNT11, WNT16, WNT2, WNT3A, WNT4, WNT5A, WNT5B, WNT6, WNT7A, WNT7B, WNT8A, WNT8B, WNT9A, WNT9B, WRAP53, WRN, WT1, WTIP, WWC1, WWOX, WWTR1, XAF1, XBP1, XIAP, XPA, XPC, XPO1, XPO5, XRCC1, XRCC2, XRCC3, XRCC4, XRCC5, XRCC6, YAP1, YES1, YWHAE, YY1, ZBTB16, ZBTB2, ZBTB20, ZBTB7A, ZBTB7B, ZC3H12A, ZC3H7B, ZCCHC12, ZCCHC8, ZEB1, ZFHX3, ZFP36L1, ZFP36L2, ZFTA, ZFYVE19, ZMYM2, ZMYM3, ZMYND11, ZNF133, ZNF217, ZNF331, ZNF384, ZNF429, ZNF444, ZNF479, ZNF521, ZNF668, ZNF700, ZNF703, ZNF750, ZNRF3, ZRANB3, ZRSR2, ZSCAN30
Column: CAS-111-687-s003.xlsx-TableS2-Table_S2_Cancer_driver_genes_n_914_and_cancer-related_genes_n_1074
Caption: list of 1988 genes including oncogene/TSG classification and pathway information is provided in Table **S2**  Click here for additional data file

Paper: PMC7004528
